Paper: PMC9873989
Gene lists read by software from the paper's tables and supplementary files (Rummagene). Names were converted to human gene symbols, whatever the organism studied; row order is not kept.

Column: fphys-13-1078512.nxml--Unnamed_0
Genes (6): CD8A, NCAM1, CD14, FCGR1A, CD19, CD4
